Gene lists read by software from the paper's tables and supplementary files (Rummagene). Names were converted to human gene symbols, whatever the organism studied; row order is not kept.

Genes (7): C16orf78, FOSB, TNP2, GAPDH, CXCL8, FOS, RGS1
Column: pone.0332025.s004.docx-0-Gene_ID

Paper: PMC12431239
